Source: Rummagene, which extracts columns of genes from supplementary tables. Genes are given as human symbols even where the study used another organism, and not in the table's order.

Genes (349): AARS1, ABCC1, ACLY, ACO1, ACSL4, ACTN4, ACTR3, ACVR1, ADI1, AHCTF1, AHCYL1, AHNAK, AKR1B1, ALDH9A1, ALDOA, ANKFY1, ANKRD61, ANXA2, ANXA5, AP1AR, AP3B1, APEX2, APLP2, ARF6, ARHGAP1, ARHGDIA, ARL2, ARPC5, ASH2L, ATF7IP, ATP1A1, ATXN3, AXL, BACE1, BCAT1, BCOR, BRAP, BUD23, CALCOCO2, CAPZB, CASK, CAVIN1, CCDC14, CCT4, CCT6A, CD44, CD63, CDC42, CDKN1A, CETN1, CHPF, CISD1, CLEC16A, CLINT1, CROT, CRYZL1, CUL1, CYP51A1, DCAF7, DCBLD2, DCPS, DDX39B, DHX58, DHX9, DIP2B, DNAJA1, DUT, DYNC1H1, ECPAS, EDNRB, EEA1, EEF1A1, EEF2K, EFTUD2, EHD2, EIF2AK2, EIF3A, EIF3B, EIF3K, EIF3L, EIF4A1, ELP3, ENC1, EPB41L2, EPRS1, ERH, EZR, FADS1, FADS2, FADS3, FAF1, FAM120A, FAM169A, FAR1, FARP1, FUNDC1, FUNDC2, FXR1, GABRP, GFPT1, GFPT2, GIPC1, GNA14, GNAI1, GNAS, GNB1, GNB2, GNPDA2, GPNMB, GPRC5B, HDAC2, HDGFL2, HERC5, HK1, HK2, HMGCR, HNRNPA3, HNRNPAB, HNRNPDL, HNRNPU, HSPA8, HSPBP1, IDH1, IFI44L, IL27RA, ILDR2, ILF2, ILF3, INTS2, INTS7, INTS8, INTS9, IQGAP1, ITCH, ITGAV, ITGB1, ITGB8, ITM2B, JOSD1, KARS1, KCTD10, KIAA1671, KIF23, KIRREL1, KLHL7, KPNA2, L3MBTL1, LDHA, LDLR, LGALS1, LGALS8, LMNA, LMNB1, LRBA, LSS, MAOB, MAP1B, MARVELD2, MAT2A, MCL1, MDH1, ME1, MFN1, MFN2, MIB1, MINDY1, MINDY3, MORC3, MORF4L1, MOV10, MPRIP, MSI2, MTCH2, MTPN, MTURN, MVP, MX1, MX2, MYH14, MYH9, MYL12A, MYO1C, MYO1E, MYO6, MYOF, NASP, NBR1, NCALD, NCOA4, NISCH, NOTCH2, NPLOC4, NRAS, NRP1, NSFL1C, NUDT3, NUP133, NUP155, NUP205, NUP98, OBSL1, OLA1, OTUD5, PABPC1, PABPC4, PAPSS2, PARP1, PARP9, PBRM1, PCLAF, PCM1, PCNA, PDGFRA, PEDS1, PI4K2A, PJA2, PLAA, PLCXD3, PLEC, PML, PPIA, PPP2CA, PPP2CB, PPP2R1B, PRKAG1, PRKAR1A, PRMT1, PRPF19, PRPSAP1, PSMC1, PSMC6, PSMD2, PSMD7, QRICH1, RAB11B, RAB11FIP5, RAB14, RAB2A, RACGAP1, RAD23A, RAD50, RANBP2, RAP1GDS1, RARS1, RBBP4, RBBP7, REEP3, REEP4, RNF114, RNF220, RPL15, RPL19, RPL30, RPL6, RPL7A, RPLP0, RPS2, RPS20, RPS3, RRAGA, SAE1, SAR1A, SAR1B, SC5D, SCD, SDC1, SDC2, SDC4, SEC23IP, SELENOS, SEMA4C, SERPINH1, SET, SF3B2, SGTA, SLC20A1, SLC6A8, SMAD3, SMAD4, SMARCC1, SMARCD2, SMC2, SNRNP200, SNX18, SNX3, SNX8, SPART, SPCS1, SQLE, SRSF3, SRSF7, SSB, SSRP1, ST13, STT3A, SUMO2, TAGLN2, TALDO1, TAX1BP1, TBC1D10A, TCP1, TDP2, TERF2IP, TKT, TMED9, TMUB1, TNKS, TOM1L2, TOMM5, TPD52L2, TPR, TRPC4AP, TSC22D1, TSN, TSPYL1, UBA1, UBC, UBE2C, UBE2D2, UBE2E3, UBE2T, UBXN1, UFD1, UPF1, USP13, USP14, USP25, USP28, USP48, USP7, USP9X, VAT1, VCAM1, VCP, VDAC1, VDAC2, VDAC3, VLDLR, VPS26A, VSTM4, WLS, WRNIP1, XPC, XRCC5, YBX1, YIPF3, YIPF4, ZFYVE28, ZNRD2
Column: mmc2.xlsx-Sheet1-Gene_name
Caption: Supplementary Data 1

Genes (351): A2M, A2ML1, ACTA1, ACTA2, ACTB, ACTC1, ACTG2, ACTN1, ACTN4, ADARB1, ADNP, AHNAK, AKAP13, ALDH9A1, ALDOA, ALOX12B, ALS2, ANKRD10, ANKRD27, ANXA1, ANXA2, APOA1, ARG1, ARMC8, ASAH1, ATP5F1A, ATP5F1B, ATRIP, BLMH, BLNK, BMP1, C3, CALR, CAP1, CAPN1, CAPRIN1, CAPZB, CAT, CBX4, CCDC178, CD79A, CDC42, CDC42BPA, CDK14, CDSN, CEACAM20, CENPE, CFAP74, CFL1, CIC, CLIC1, CLIC3, CLTC, COL17A1, COL1A1, COL1A2, COL22A1, COL3A1, CPA4, CRABP2, CRACR2A, CRK, CSE1L, CSPP1, CSTA, CTSA, CTSD, CTSH, CTSK, CXADR, DAPK3, DBF4B, DDX17, DDX5, DHX8, DIRAS2, DNAH1, DNAH10, DNAH17, DOT1L, DSC1, DSG1, DSP, ECD, ECE1, EDIL3, EEF1A1, EEF1G, EEF2, EIF2S1, EIF3M, ENO1, ENO2, EPB41L3, EPB41L5, ERCC6L, EVPL, EZR, F11, FABP5, FBN1, FBXO45, FGB, FKBP11, FLNA, FLNB, GAPDH, GBA1, GDPD3, GGCT, GGH, GJA8, GLUL, GSDMA, GSN, H1-3, H1-4, H2AC1, H2AC12, H2AC17, H2AC18, H2AC20, H2AC21, H2AC25, H2AC6, H2AJ, H2AX, H2AZ2, H3-3A, H3C6, HAL, HARS2, HMGN2, HNRNPA2B1, HP, HSP90AA1, HSP90AB1, HSPA1B, HSPA5, HSPA6, HSPA8, HSPB1, HSPE1, HUWE1, IDH1, IKZF2, IPO11, KATNAL2, KCNK3, KLC2, KRT10, KRT18, KRT2, KRT24, KRT25, KRT3, KRT4, KRT5, KRT72, KRT77, KRT78, KRT82, KRT84, KXD1, LDHA, LDHB, LDHC, LGALS8, LMNA, LPL, LTF, LYZ, MAL2, MAP3K15, MAP6, MAPKBP1, MAST3, MDH2, MRPS18B, MSH5, MSN, MTMR3, MUC5AC, MYH10, MYH14, MYL6, MYL6B, NACA, NCCRP1, NCOA6, NMRAL1, NPEPPS, NUMA1, NUP210L, P4HB, PACSIN2, PBXIP1, PCBP3, PCNT, PEBP1, PGAM1, PGAM2, PGD, PGK1, PKM, PKP1, PLBD1, PLCD1, PLD3, PLEC, POF1B, POLDIP3, POLR1F, PPL, PRDX1, PRDX2, PRDX6, PRMT5, PRORP, PSMA1, PSMA2, PSMA3, PSMA4, PSMA5, PSMA7, PSMB4, PSMB6, PSMB7, PSMB8, PSMD3, PTMA, QSOX1, RAB10, RAB11B, RAB14, RAB1A, RAB26, RAB30, RAB33B, RAB35, RAB37, RAB3A, RAB3C, RAB42, RAB43, RAB44, RAB4A, RAB4B, RAB6A, RAB6B, RAB8A, RAB8B, RAB9B, RACK1, RALGAPA2, RALYL, RAN, RASEF, RDX, RHEX, RHOQ, RHOU, RMND1, RPL12, RPL6, RPL8, RPS13, RPS16, RPS2, RPS25, RPS27A, RPS3, RPS4X, RPS9, RPSA, RUFY4, RXRA, S100A11, S100A14, S100A7, SBSN, SCEL, SERPINA1, SERPINB10, SERPINB12, SERPINB6, SERPINI2, SFPQ, SH3BGRL3, SHOC2, SLC25A3, SLC25A31, SLC25A4, SLC25A5, SLC25A6, SLCO1B3, SLCO3A1, SMC3, SMG1, SNRPD3, SPATA17, SPATA7, SRCIN1, STS, TAF4, TALDO1, TBC1D2B, TF, TFAP2D, TGM1, TGM5, TIAM2, TKT, TLE2, TNIK, TOGARAM1, TPI1, TPM4, TRIP12, TRMT10A, TTI2, TTLL5, TUBA1A, TUBA1B, TUBB, TUBB4B, TUFT1, TUT4, TXN, UBB, UBC, UCHL1, UGT8, USP36, UTP14A, VCL, VCP, VDAC2, VIM, VPS13D, WDR1, WNK1, XRCC5, YWHAB, YWHAG, YWHAQ, YWHAZ, ZFP64, ZMAT1, ZNF236, ZRANB3
Column: mmc3.csv--Gene_name
Caption: Supplementary Data 2

Paper: PMC10656229
